Paper: PMC3824379
Gene lists read by software from the paper's tables and supplementary files (Rummagene). Names were converted to human gene symbols, whatever the organism studied; row order is not kept.

Column: v1.xml-Table_1-Candidategene
Genes (19): AKT2 CDH1 CDKN2A EGFR ERCC2 ERCC4 ERCC5 ERCC6 GLI2 GLI3 HIF1A IL6 MDM2 NFKB1 PIK3R1 PPARG SHH TGFBR1 TP53
